Source: Rummagene, which extracts columns of genes from supplementary tables. Genes are given as human symbols even where the study used another organism, and not in the table's order.

Genes (7): IFNB1, IRF7, TLR9, SMARCA4, IFNAR1, TNF, TLR3
Column: 41598_2020_Article_60175.nxml--Top_10_UR
Caption: may drive the transcriptional changes observed26. In the Sham-DSS versus Sham comparison, the top **1**  Ten most upregulated URs ranked by z-score. p-value as well as the number of DEGs contributing to the URs are displayed. DSS, dextran sulfate sodium; CS Low, 450 μg/L TPM from CS; CS Med, 600 μg/L TPM from CS; CS High, 750 μg/L TPM from CSNumber of differentially expressed genesINFγIRF7INFαStat1TNFIFNB1TLR9TLR3IFNAR1SMARCA4

Paper: PMC7052152
